Paper: PMC9536645 (part 8 of 15)
Gene lists read by software from the paper's tables and supplementary files (Rummagene). Names were converted to human gene symbols, whatever the organism studied; row order is not kept.

Column: ppat.1010867.s011.xlsx-S1_File_sheet_C-HUGO_ID
Genes (1575): AARS1, ABAT, ABCA5, ABCA9, ABCC9, ABI3BP, ABLIM3, ABRACL, ABTB2, ACADM, ACCS, ACKR1, ACKR4, ACOD1, ACOT6, ACP5, ACSS1, ACTA1, ADA, ADAM15, ADAM22, ADAM33, ADAMTS10, ADAMTS17, ADAMTS4, ADAP1, ADAR, ADCY1, ADGRG6, ADGRL1, ADM, ADORA2A, ADORA2B, ADRA1A, ADSS1, AEN, AFTPH, AGO4, AGR2, AHR, AIDA, AIF1, AKAP5, AKAP7, AKAP8L, AKTIP, ALDH18A1, ALDH1B1, ALDH5A1, ALDH6A1, ALG6, ALOX12B, ALOX5AP, ALPL, AMIGO3, AMOT, AMT, ANAPC10, ANGPTL4, ANGPTL7, ANGPTL8, ANKFY1, ANKRD1, ANKRD10, ANKRD24, ANO1, ANTXR1, ANTXR2, AOAH, AP5B1, APLP2, APOBEC1, APOD, APOL6, APPL2, ARC, ARF6, ARG1, ARG2, ARHGAP20, ARHGAP21, ARHGEF10, ARHGEF28, ARHGEF37, ARHGEF6, ARHGEF9, ARID5A, ARL11, ARL15, ARL5C, ARMC2, ARMH4, ARPC1B, ARPC3, ARRB2, ARSI, ARSK, ASAP3, ASCC3, ASF1B, ASNS, ASPG, ASPRV1, ASS1, ATF3, ATF4, ATP10A, ATP10B, ATP13A1, ATP13A4, ATP1A3, ATP1B2, ATP2A1, ATP5ME, ATP5MF, ATP6V0C, ATP6V1G2, ATP8B4, AUTS2, AXL, AZI2, B2M, B4GALT5, BAG4, BAK1, BASP1, BATF, BATF2, BATF3, BAX, BAZ1A, BBS9, BCAS1, BCL2L1, BCL3, BCL7A, BDKRB1, BDKRB2, BEGAIN, BEST3, BHLHE40, BID, BIRC3, BMP3, BMX, BNIP3L, BPIFB1, BRIP1, BST1, BST2, C1QA, C1QB, C1QC, C1QTNF7, C2, C3, C3AR1, CACNA1S, CACNA2D4, CACYBP, CADM1, CALHM6, CALR, CAPG, CAPNS2, CAPRIN2, CARHSP1, CARS1, CASD1, CASP1, CASP6, CASS4, CAT, CAV1, CAVIN3, CBX7, CC2D2A, CCDC159, CCDC62, CCDC86, CCDC88B, CCL11, CCL19, CCL2, CCL20, CCL7, CCNE1, CCNO, CCR2, CCR5, CCRL2, CD14, CD163, CD177, CD180, CD19, CD274, CD300E, CD38, CD40, CD48, CD52, CD53, CD69, CD72, CD80, CD83, CD86, CDADC1, CDC42BPG, CDC6, CDCA5, CDH11, CDH13, CDHR3, CDK19, CDKL1, CDKL2, CDKN1A, CDKN2D, CDKN3, CDON, CDT1, CEBPB, CEBPD, CEMIP, CENPU, CEP68, CEP72, CEP85, CERS4, CFAP20DC, CFAP221, CFAP251, CFAP43, CFL1, CFP, CGAS, CGN, CH25H, CHAC1, CHCHD1, CHD3, CHL1, CHML, CHMP4B, CHP2, CHRDL1, CHRNB2, CHST2, CHST3, CILP2, CITED4, CKS2, CLCA1, CLDN18, CLDN2, CLDN8, CLEC12A, CLEC4D, CLEC4E, CLEC5A, CLEC7A, CLEC9A, CLIC1, CLIC4, CMPK2, CMTM4, CMTR1, CNBD2, CNDP2, CNFN, CNGB3, CNKSR1, CNP, CNTNAP1, COCH, COL12A1, COL14A1, COL27A1, COL4A3, COL4A4, COL4A5, COL4A6, COLGALT2, CORO1A, CORO1B, CORO2A, CORO6, COTL1, COX18, COX7A2, COX7B, CPA4, CPE, CPED1, CPM, CRABP2, CREB5, CREBL2, CRELD2, CRYBG1, CSDC2, CSF1, CSF2, CSRNP1, CST7, CSTB, CTHRC1, CTNNAL1, CTNND2, CTPS1, CTSB, CTSS, CTSW, CTSZ, CTTNBP2, CXCL10, CXCL11, CXCL13, CXCL16, CXCL17, CXCL5, CXCL9, CXXC4, CYB5R3, CYBA, CYBB, CYBRD1, CYP1A1, CYP2U1, CYP39A1, CYP7B1, CYRIB, CYSRT1, CYTH4, DAPK3, DAPL1, DAW1, DAXX, DBNL, DCDC2, DCK, DDB2, DDC, DDHD2, DDO, DDX24, DDX28, DDX60, DEPDC1, DEPTOR, DERA, DHTKD1, DHX58, DIPK2A, DIPK2B, DIRAS2, DIXDC1, DMBT1, DNAH5, DNAH6, DNAH8, DNAI3, DNAI7, DNAJB11, DNAJB4, DNAJC28, DNASE1L3, DNM3, DOHH, DOK1, DOK2, DOK3, DPYSL2, DRC10, DTX2, DTX3L, DUOX1, DUSP2, DUSP28, DUSP5, DZANK1, DZIP1, EBF4, EBI3, ECM2, ECT2L, EDN3, EDNRB, EEF1AKMT4, EFCAB3, EFCC1, EFEMP1, EFHD2, EFNB2, EIF2AK2, EIF2S2, EIF3E, EIF4EBP1, EIF6, ELF3, ELF5, ELK3, EMP3, ENPP2, ENTPD5, EOMES, EPAS1, EPB41L3, EPB41L5, EPDR1, EPHA2, EPM2A, EPSTI1, ERG, ERP29, ESD, ESM1, ESR2, ESYT3, ETV1, EVI2A, EXD2, EXOSC7, F10, F3, FAM111A, FAM13C, FAM161A, FAM171A1, FAM193B, FAM20A, FAM221A, FAM81A, FANCB, FANCC, FAP, FASLG, FAT3, FAT4, FBL, FBLN5, FBXL15, FBXL20, FBXO6, FCER1G, FCRL5, FCRLA, FDPS, FEN1, FERMT3, FES, FFAR4, FGF1, FGF10, FGF11, FGGY, FGL2, FGR, FHL3, FIGN, FIGNL1, FKBP5, FLG, FMO5, FNDC1, FNDC3A, FNDC9, FOSL1, FOXN3, FRAS1, FREM2, FSCN1, FYB1, FYRD1, FZD3, FZD6, GAB1, GADD45B, GADD45G, GALC, GALE, GALM, GASK1A, GASK1B, GATM, GBP5, GCH1, GCSAM, GDA, GDF15, GDPD3, GET3, GFER, GFPT2, GGACT, GGCT, GGT5, GID4, GIMAP7, GJB3, GJB5, GLB1L2, GLB1L3, GLI1, GLIPR1, GLIPR2, GLP1R, GLRX, GLT8D2, GMPPB, GOLM2, GP2, GPC3, GPR141, GPR155, GPR160, GPR171, GPR176, GPR35, GPR65, GPR87, GPRASP2, GPRIN3, GPSM2, GPX2, GREM2, GRIA1, GRINA, GRN, GSDMD, GSG1L, GSR, GTSE1, GUCY1A1, GXYLT2, GYG1, GYPC, GZMA, H2BC21, H3-3B, H4C4, HAP1, HAT1, HCK, HCLS1, HDAC8, HELZ2, HEPACAM2, HEPH, HERC6, HHIP, HK2, HK3, HLF, HMCN1, HMG20A, HMGA1, HMGB2, HMGCLL1, HMGCS2, HMOX1, HOXA2, HOXA3, HOXA5, HPSE, HPX, HRH2, HRNR, HS2ST1, HSD11B2, HSD17B11, HSD17B4, HSH2D, HSPA5, HSPB6, HSPB8, HSPBP1, HYKK, ICAM1, ID4, IDS, IER5, IER5L, IFI30, IFI35, IFI44, IFIH1, IFIT2, IFNB1, IFNG, IFRD1, IFT80, IGF2BP1, IGFBP3, IGFBP5, IGIP, IGSF10, IGSF6, IGSF8, IKBKE, IL10RA, IL12RB1, IL12RB2, IL15, IL15RA, IL17RC, IL18BP, IL1A, IL1B, IL1R2, IL1RN, IL21R, IL27, IL2RA, IL2RB, IL4I1, IL4R, IL6, INAVA, ING2, INHBA, INPP1, IRF1, IRF5, IRF7, IRF8, IRF9, IRX2, ISG15, ISG20, ISLR, ISYNA1, ITGA8, ITGBL1, ITIH4, ITPRID1, ITSN1, IYD, IZUMO4, JAK2, JMY, JPT1, JPT2, JUNB, KARS1, KATNA1, KCNA2, KCNE2, KCNIP4, KCNJ2, KCNJ3, KCNK1, KCNK2, KCNMB2, KCNN2, KCNN4, KCNS3, KCTD4, KDM2B, KEAP1, KIAA1217, KIF26B, KIF3A, KIF5C, KIFAP3, KIT, KLF4, KLHDC8B, KLHL13, KLHL24, KLHL3, KLRD1, KLRG1, KLRK1, KPRP, KRT14, KRT15, KRT4, KRT78, KRTDAP, KY, LACC1, LAG3, LAMA2, LAMA3, LAP3, LAPTM5, LARS2, LAT2, LCA5L, LCLAT1, LCN2, LCOR, LCP2, LDHA, LGALS1, LGALS3, LGALS3BP, LGMN, LHX2, LIF, LIFR, LIMCH1, LIPG, LIPM, LITAF, LIX1, LMO4, LONRF1, LOXL3, LPXN, LRG1, LRP6, LRP8, LRRC1, LRRC17, LRRC23, LRRC25, LRRC4, LRRC57, LRRC59, LRRC74B, LRRC75B, LRRN3, LSM12, LSM3, LSM5, LST1, LTF, LURAP1L, LVRN, LY6E, LY6G6D, LY86, LY9, LYPD3, LYPD5, LYRM9, LZTS1, MACF1, MAD2L2, MAFB, MAFF, MAGEE1, MAGI1, MAGI2, MAGOH, MAGOHB, MALSU1, MAMDC2, MAML3, MAMLD1, MAN2A2, MANBA, MANF, MAOA, MAP2K1, MAP2K6, MAP3K6, MARCHF1, MARCHF5, MARCKSL1, MBLAC2, MBOAT2, MCCC2, MCEMP1, MCM10, MCM3, MCM5, MCOLN2, MCOLN3, MCTP2, MECOM, MED21, MED7, MEFV, MEIS2, MEOX2, MEST, METAP1D, METRNL, METTL27, MEX3B, MFAP4, MID1, MID2, MIF, MILR1, MIMS2, MISP, MITD1, MLH3, MLKL, MMP25, MMP3, MOCOS, MOV10, MPV17, MPZL1, MR1, MRPL13, MRPL30, MRPL32, MRPL54, MRPS18C, MRTO4, MS4A14, MS4A7, MSI2, MSR1, MSRB1, MT4, MTERF4, MTHFD1L, MTHFD2, MTHFR, MTSS1, MTURN, MUC16, MUC4, MUC5AC, MUC5B, MVB12A, MVP, MXD1, MXI1, MYBPC1, MYC, MYCT1, MYD88, MYDGF, MYH1, MYH10, MYH7, MYH8, MYL11, MYLIP, MYO1F, MYO1G, MYO6, MYOT, MYOZ1, NAA20, NAA25, NAMPT, NAV2, NAV3, NCALD, NCF1, NCF2, NCF4, NCOA7, NCR1, NDNF, NDRG3, NDRG4, NDUFA12, NDUFB1, NDUFS4, NECTIN3, NECTIN4, NEK3, NEO1, NEURL2, NEURL3, NFIA, NFIB, NFIL3, NFKB2, NFKBIA, NFKBID, NFKBIE, NFKBIZ, NHERF1, NHP2, NICN1, NINJ1, NIPA1, NKG7, NKX2-1, NLRC5, NLRP3, NME2, NMI, NMRAL1, NMRK1, NOC4L, NOCT, NOD2, NOP58, NOS1AP, NPC2, NPM3, NPNT, NPR2, NR1I4, NR2F1, NR4A1, NR4A2, NRBP2, NRCAM, NREP, NRROS, NRXN1, NT5C3A, NT5E, NTN4, NTRK2, NTRK3, NUAK2, NUDT12, NUDT7, NWD2, NXPE2, OAS2, OAS3, OASL, OCIAD2, OCSTAMP, ODC1, OGFR, OOEP, OPCML, OSBPL1A, OSBPL6, OSM, OSMR, OTOP3, P2RX6, P2RY13, P2RY14, P3H2, PALLD, PANK1, PAPOLB, PARP10, PARP11, PARP12, PARP14, PARP3, PARP9, PBX3, PCCA, PCDH17, PCDHAC2, PCDHGA1, PCDHGA2, PCGF5, PCLAF, PCMTD2, PCNA, PCYOX1, PDCD1, PDCD10, PDE10A, PDE3A, PDE5A, PDE8B, PDIA4, PDLIM4, PEG3, PER3, PET100, PEX16, PFDN4, PFKFB3, PFN1, PGAP1, PGF, PGLYRP2, PGM2L1, PGM5, PHACTR2, PHC2, PHEX, PHF21A, PHGDH, PHLDA3, PIGB, PIGR, PIK3AP1, PIK3C2B, PIM1, PITPNM3, PIWIL2, PIWIL4, PKHD1L1, PKP1, PLA1A, PLA2G7, PLAC8, PLAU, PLAUR, PLBD1, PLCB1, PLCE1, PLCG2, PLCL1, PLCL2, PLD4, PLEK, PLEKHA4, PLEKHA6, PLEKHH2, PLEKHO2, PLIN2, PLK3, PLOD2, PLOD3, PLS1, PLSCR4, PLXDC2, PM20D1, PML, PNPLA1, PNPT1, PODN, POFUT4, POGLUT3, POMP, POU2F2, PPA1, PPFIA4, PPFIBP2, PPP1R10, PPP1R11, PPP1R14C, PPP1R14D, PPP1R16B, PPP1R18, PPP1R3C, PPP4R4, PRDM6, PRDX5, PRF1, PRKAG2, PRKAG3, PRKAR2B, PRKDC, PRKG1, PRKN, PROCR, PROSER3, PROX2, PRPF38A, PRR36, PRR7, PRSS35, PRXL2A, PRXL2C, PSAPL1, PSAT1, PSD4, PSMA2, PSMA3, PSMA5, PSMA6, PSMA7, PSMB10, PSMB2, PSMB3, PSMB4, PSMB5, PSMB6, PSMB8, PSMB9, PSMC6, PSMD13, PSMD14, PSMD8, PSME1, PSMG4, PSRC1, PSTPIP1, PTAFR, PTAR1, PTGER4, PTGES2, PTGFR, PTGIR, PTGR3, PTK6, PTPDC1, PTPN18, PTPN2, PTPN6, PTPRCAP, PTPRD, PTPRO, PTX3, PURG, PXK, PXYLP1, PYCARD, PYGO1, PYROXD2, PYURF, QSOX1, RAB20, RAB29, RAB30, RAB36, RAB5C, RAB5IF, RAB6B, RAB7B, RAB8A, RAC2, RAD51, RALGPS2, RAMP3, RANBP1, RAP2A, RASD1, RASGRF2, RASL10B, RASSF3, RAVER2, RBBP8, RBBP9, RBIS, RCAN2, RELB, RELN, RELT, REPS2, RFLNB, RFTN2, RGS1, RGS11, RGS14, RGS16, RGS19, RHBDF2, RHOBTB3, RHOC, RHOG, RHOV, RIGI, RIPK2, RIPK3, RMDN3, RMND5A, RNASE4, RND1, RNF114, RNF144A, RNF19B, RNF213, RNF225, RNF31, RNF32, RNF34, RNH1, RNPEP, ROBO1, ROBO2, RPF2, RPL22L1, RPL26, RPL34, RPL38, RPL39, RPS15A, RPS24, RPS27L, RPTN, RRP12, RRP9, RSAD2, RSPO1, RTN1, RTN4RL2, RTP4, RUBCNL, RUNX1T1, RUNX3, RYR1, RYR3, S100A4, S100A8, SAMD12, SAMD9L, SAMHD1, SAMSN1, SAP30, SASS6, SAT1, SBNO2, SCAND1, SCARA5, SCIMP, SCN3A, SCN3B, SCN5A, SCN7A, SCRN1, SCRN3, SCUBE2, SDC2, SDC3, SDCBP, SDCBP2, SDF2L1, SEC14L3, SEC14L5, SEC16B, SEC23B, SELE, SELENOW, SELL, SELP, SELPLG, SEMA4D, SEMA6A, SEMA7A, SEPTIN3, SERINC5, SERPINB11, SERPINB12, SERPINB5, SERPINC1, SERPINE1, SERPING1, SERPINH1, SESN2, SETDB2, SF3B6, SFN, SFRP1, SFRP2, SGCD, SGIP1, SH2B2, SH2D1A, SH2D2A, SH3BP2, SH3BP5, SH3D19, SH3GL2, SH3RF1, SH3RF2, SH3RF3, SHANK1, SHANK2, SHH, SHISA5, SHISAL1, SIGLEC1, SIM2, SIX4, SKIDA1, SLAMF7, SLAMF8, SLAMF9, SLC11A1, SLC12A9, SLC13A2, SLC15A3, SLC16A3, SLC17A5, SLC22A3, SLC23A1, SLC25A22, SLC25A23, SLC25A25, SLC25A27, SLC25A51, SLC26A11, SLC26A4, SLC27A6, SLC29A3, SLC2A1, SLC2A13, SLC2A6, SLC35E3, SLC35H1, SLC37A2, SLC38A6, SLC39A1, SLC39A14, SLC39A2, SLC39A8, SLC44A3, SLC46A2, SLC4A5, SLC5A1, SLC5A3, SLC5A9, SLC6A19, SLC7A5, SLC7A8, SLCO4A1, SLIRP, SLIT2, SLPI, SMARCA2, SMIM13, SMIM41, SMO, SMOX, SMPDL3B, SNAI2, SNED1, SNRPB2, SNRPD1, SNX10, SNX20, SNX25, SOCS1, SOCS3, SORD, SOX11, SOX5, SP100, SP110, SPAG17, SPARCL1, SPATS2L, SPDEF, SPDL1, SPHK1, SPI1, SPIRE2, SPRR3, SPRY1, SPSB1, SPTA1, SQSTM1, SRCIN1, SRPK3, SRPX, SRPX2, SRR, SSC4D, SSPN, SSR2, ST6GALNAC3, ST8SIA2, STAB2, STAP1, STARD3, STARD4, STARD5, STAT1, STEAP4, STING1, STK40, STOX1, STRBP, STX11, STXBP4, STXBP6, SURF4, SUSD3, SYBU, SYN2, SYNE2, SYNE4, SYNM, SYT12, SYT17, SYTL2, SYTL3, SYTL4, TACSTD2, TADA2A, TAF4B, TANK, TAP1, TAP2, TAPBP, TAPBPL, TASL, TASOR2, TATDN3, TBC1D13, TBC1D16, TBC1D30, TBCC, TBX21, TBX6, TCAF1, TCEA2, TCIRG1, TCP11L2, TDRD7, TDRKH, TENT4A, TENT5A, TENT5B, TET1, TFF2, TGFB3, TGFBI, TGM1, TGM2, TGM3, THEM5, THEMIS2, THOC6, THRB, TIFA, TIFAB, TIMM50, TIMP1, TINAGL1, TIPE2, TLCD1, TLCD5, TLR1, TLR2, TLR3, TLR7, TLR9, TM7SF3, TMC5, TMCO4, TMEFF1, TMEM106A, TMEM108, TMEM126A, TMEM140, TMEM144, TMEM150C, TMEM160, TMEM171, TMEM176A, TMEM176B, TMEM184B, TMEM184C, TMEM192, TMEM200A, TMEM219, TMEM232, TMEM245, TMEM35B, TMEM44, TMEM50B, TMEM51, TMEM54, TMEM64, TMEM86A, TMEM8B, TMOD1, TMPRSS2, TMPRSS4, TNF, TNFAIP2, TNFAIP3, TNFAIP6, TNFRSF11A, TNFRSF18, TNFRSF19, TNFRSF1B, TNFRSF4, TNFRSF9, TNFSF14, TNFSF8, TNFSF9, TNIP1, TNIP3, TNNC2, TNNI2, TNNT3, TOB1, TOR1AIP1, TOR1AIP2, TOR3A, TPGS2, TPK1, TPPP, TRABD2B, TRAF2, TRAFD1, TREML2, TREX1, TRIB1, TRIB3, TRIL, TRIM14, TRIM17, TRIM21, TRIM25, TRIM47, TRIM6, TRIM69, TRMT61A, TSPAN12, TSPAN18, TSPAN2, TSPAN4, TSPAN7, TSPO, TSPYL4, TTC23, TTC28, TTC39C, TTL, TTLL1, TUBA1C, TUBB2B, TUBB3, TUBB6, TWF2, TWSG1, TXN, TXNDC16, TYROBP, UBA7, UBD, UBE2H, UBE2L6, UBE2M, UBTD1, UGGT2, UHRF1, UNC79, UNC93B1, UPK1B, UPP1, UQCC2, UQCRB, USB1, USP25, USP46, VAMP1, VANGL2, VARS1, VAV1, VCAM1, VCAN, VCPKMT, VEPH1, VGLL3, VIPR2, VLDLR, VMP1, VPS37B, VSNL1, WARS1, WAS, WASF3, WDR45, WFDC5, WHAMM, WIF1, WIPF3, WNT10B, WNT2, XAF1, XBP1, XDH, YPEL1, YPEL2, YRDC, ZBP1, ZBTB32, ZC3H12A, ZC3H12D, ZC3HAV1, ZC4H2, ZCCHC2, ZFHX2, ZFP14, ZFP2, ZFP30, ZMYND11, ZMYND15, ZNFX1, ZNRF3, ZSWIM9, ZUP1

Column: ppat.1010867.s011.xlsx-S1_File_sheet_E-HUGO_ID
Genes (989): ABCA4, ABCA5, ABCC8, ABHD12, ABI3BP, ABR, ABTB2, ACKR1, ACO2, ACOD1, ACOXL, ACP5, ACTG1, ACTN1, ACTN2, ACTR3, ADAM22, ADAM8, ADAMTS14, ADAMTS4, ADAMTS5, ADAR, ADGRD1, ADGRE1, ADK, ADORA1, ADRA1A, ADRM1, AEN, AGMO, AHR, AIF1, AIMP2, ALCAM, ALDH18A1, ALDH1B1, ALPL, ANGPT1, ANKRD29, AOAH, APOBEC1, APOC2, APOD, APOL6, AR, ARAP2, AREG, ARHGAP19, ARHGAP20, ARHGAP42, ARHGAP8, ARHGAP9, ARHGEF26, ARHGEF38, ARHGEF39, ARHGEF9, ARID5A, ARL11, ARMC7, ARRB2, ARRDC3, ARSK, ASAP3, ASF1B, ASS1, ATAD3A, ATF3, ATIC, ATP10A, ATP8B2, ATRIP, AURKA, AURKB, AXL, B2M, B3GNT3, B4GALT1, B4GALT5, BAK1, BAMBI, BASP1, BATF2, BCL3, BDKRB1, BDKRB2, BDNF, BHLHE40, BID, BIRC5, BMP3, BNIP3L, BRINP1, BRPF1, BST2, C1QA, C1QB, C1QBP, C1QC, C2, C3, C3AR1, C4B, C6, CACNA1H, CACNA1S, CADM1, CADM2, CALCRL, CALHM6, CAPG, CAV2, CCDC152, CCDC86, CCDC90B, CCHCR1, CCL2, CCL20, CCL3, CCL4, CCL7, CCNB2, CCND1, CCNE1, CCNF, CCNO, CCR1, CCR5, CD177, CD180, CD207, CD248, CD274, CD276, CD300A, CD36, CD5, CD6, CD72, CD9, CDADC1, CDC20, CDC45, CDC6, CDCA3, CDCA4, CDCA5, CDCA8, CDH3, CDHR4, CDK9, CDKL5, CDKN1A, CDT1, CENPI, CENPN, CEP55, CFB, CFTR, CH25H, CHAF1A, CHAF1B, CHMP4B, CHRDL1, CHRNB2, CHSY3, CHTF18, CIT, CKAP4, CKS1B, CLCN7, CLDN1, CLDN2, CLEC12A, CLEC1A, CLOCK, CMPK2, CMTR1, CNDP2, CNKSR1, CNR1, CNTROB, COL18A1, COL4A3, COL4A4, COL4A5, COQ5, CORO1C, CORO2A, CORO7, CPED1, CPNE2, CPT1B, CPXM1, CREBRF, CROCC2, CSF1, CSF1R, CSRNP1, CST7, CST8, CTSB, CTSH, CTSK, CTSS, CTSW, CTSZ, CTTNBP2, CXCL10, CXCL11, CXCL16, CXCL9, CXCR3, CYP2E1, CYP7B1, CYTH1, CYTH4, DAP, DAXX, DBN1, DBNL, DCBLD1, DDC, DDX28, DDX31, DDX60, DEDD, DEF6, DES, DEUP1, DHX58, DIPK2A, DISP1, DLGAP5, DMBT1, DNM3, DNMT1, DOT1L, DPEP2, DPP4, DSEL, DTNBP1, DUSP2, DUSP8, E2F7, EBI3, EDEM2, EDIL3, EDNRB, EEF1A2, EEF1AKMT4, EFCAB3, EFEMP2, EFHD2, EFR3B, EFTUD2, EIF3B, EIF3D, EIF3F, EIF5A2, ELF5, EMB, ENC1, ENO2, ENPP5, EOMES, EPB41L3, EPHA2, EPHA7, EPHB2, EPSTI1, ESPL1, ETV1, EVL, EXO1, EXOSC7, EXPH5, F3, FABP1, FABP12, FADD, FAM124B, FAM199X, FAM221A, FANCA, FASTKD4, FBLIM1, FCER1G, FEN1, FERMT3, FGR, FHL3, FKBP10, FKBP5, FLNC, FLOT1, FLRT3, FMO5, FOSL1, FOXM1, FSCN1, FST, FTH1, FYRD1, FZD3, GAL3ST2, GALNT13, GAPDH, GAS7, GATA5, GATM, GBP5, GBP6, GCC2, GDF15, GFPT2, GFUS, GIMAP7, GJB3, GJB5, GLIPR2, GMEB2, GMPPB, GNS, GORASP2, GP2, GPC1, GPC3, GPN2, GPNMB, GPR146, GPR176, GPR35, GPR39, GPRIN3, GPX3, GRB14, GRIK2, GRN, GRWD1, GSDMD, GSR, GTSE1, GUCY1A1, GUCY1B1, GULP1, GUSB, GZMA, GZMB, H2AC7, H2AX, H2BC21, H2BC9, H3C13, H3C15, H3C8, HAP1, HBEGF, HCK, HCLS1, HELZ2, HEPACAM2, HERC6, HEXB, HGF, HGH1, HHIP, HHIPL1, HIF3A, HILPDA, HK2, HK3, HMOX1, HNRNPAB, HPCAL4, HPX, HRH2, HS6ST1, HSD11B2, HSH2D, HSPA1A, HSPB7, HYCC2, ICA1L, IDNK, IER5, IFI35, IFI44, IFIH1, IFIT2, IFIT3, IFITM3, IFNAR2, IFNB1, IFNG, IFNGR2, IGIP, IGSF10, IKBKE, IL10RA, IL12RB1, IL18BP, IL21R, IL27, IL2RB, IL33R, IL4I1, IL9R, IMPDH2, INCENP, INPP4B, INPP5D, IPO4, IQGAP3, IRF5, IRF7, IRF8, IRF9, ISG15, ITGA1, ITPRID1, KATNB1, KCNJ13, KCNJ2, KCNK13, KCNN4, KCNQ5, KDM2B, KIF18B, KIF20A, KIF22, KIF2C, KIFC1, KLHDC8A, KLHL13, KLK1, KLRG1, KNTC1, KPNA2, KRI1, KRT18, KRT8, LAMA3, LAT2, LCN2, LEPR, LGALS1, LGALS3BP, LGMN, LIF, LIG1, LITAF, LMNB2, LOXL1, LOXL4, LPAR4, LPCAT2, LPCAT4, LPXN, LRAT, LRCH2, LRRC25, LRRC4C, LRRC59, LRRCC1, LRRN3, LSM2, LST1, LTF, LURAP1L, LY6E, MAFB, MAFF, MAGI3, MAL2, MAMDC2, MAOA, MAP1A, MAP2K3, MAP3K14, MAPKAPK2, MAPKAPK3, MARS1, MASP1, MAST2, MBIP, MBLAC2, MCM10, MCM2, MCM3, MCM5, MCM6, MCM7, MCOLN2, MECOM, MEFV, MEGF9, MELK, METRNL, MGP, MILR1, MIMS1, MISP, MLKL, MME, MMP14, MMRN1, MOB3A, MOSPD2, MOV10, MRPL45, MRPS18A, MRPS18B, MRPS7, MRTO4, MS4A4A, MS4A7, MSR1, MSRB2, MST1R, MTHFD1L, MTHFD2, MTHFR, MUC5AC, MX1, MX2, MYBBP1A, MYC, MYCT1, MYD88, MYO18B, MYO1B, MYO9A, MYRIP, NAT10, NBEAL1, NCAPD2, NCAPG2, NCAPH, NCF1, NCF4, NCR1, NCS1, NECAP2, NECTIN3, NEGR1, NEK2, NEURL3, NEXMIF, NFKB2, NFKBID, NFKBIE, NHERF1, NIPAL2, NKG7, NLGN2, NLRC5, NMRAL1, NNMT, NOC2L, NOC4L, NOL12, NOL9, NOP2, NOP9, NPLOC4, NPR3, NR1D1, NR6A1, NRN1, NRXN1, NTPCR, NUAK2, NUBP1, NUP50, OAF, OAS2, OAS3, OBSCN, OCIAD2, OCSTAMP, ODC1, OGFR, OMA1, OSR1, P2RY6, P3H2, PALS1, PANX1, PARP10, PARP12, PARVG, PASK, PBK, PCDHGA1, PCK1, PCLAF, PDCD1, PDCD2L, PDE3A, PDE5A, PDGFD, PDLIM7, PDP1, PDS5B, PER2, PGAM1, PGF, PGLYRP2, PHB2, PHC2, PHEX, PHF19, PHF24, PHLDA1, PHLDA3, PIDD1, PIK3C2G, PIWIL2, PKHD1, PLA1A, PLA2G7, PLAC8, PLAU, PLAUR, PLCG2, PLD4, PLEKHA4, PLEKHO2, PLIN4, PLK1, PLK2, PLK3, PLOD2, PLXDC2, PMEPA1, PMF1, PML, PNPLA7, POC1A, POLE, POM121, PON1, POSTN, PPA1, PPAN, PPFIA4, PPIF, PPIG, PPM1G, PPP1R14C, PPP1R18, PPP3CA, PPRC1, PRF1, PRMT5, PRMT7, PRPF31, PRRG1, PSAT1, PSMB8, PSMB9, PSMC5, PSMD13, PSMD3, PSMD4, PSME1, PSRC1, PSTPIP1, PTAFR, PTGES, PTGFR, PTK2B, PTPN1, PTPN6, PTPN7, PTPRD, PTPRR, PTRH1, PUS1, PWP2, PYGO1, RAB20, RAB27B, RAB29, RAB37, RAB3IL1, RACGAP1, RAD51, RAD54L, RAP2B, RASA4, RASAL3, RASGRF2, RB1CC1, RBM19, RBM22, RBM38, RBMS3, RCAN1, RCC1, RELB, REPS2, RERG, RFC5, RFX5, RGS16, RGS17, RGS9, RHBDF2, RHOV, RIDA, RIN1, RIPK3, RMDN1, RMDN2, RNASE4, RNF114, RNF126, RNF13, RNF144A, RNF19B, RNF213, RNF217, RNF31, RNPS1, ROR2, RPLP2, RPS6KB2, RRM2, RRP12, RRP7A, RRS1, RSAD2, RTKN2, RTN4RL2, RTP4, RUNX3, RWDD2B, SACK1F, SAMD12, SBNO2, SCAMP2, SCARA3, SCGB1C1, SCIMP, SCIN, SCN2A, SCN3A, SCN4A, SCN7A, SDC2, SELE, SELPLG, SEMA3A, SEMA3C, SEMA3E, SEMA4B, SEMA4D, SEMA7A, SEPHS2, SEPTIN3, SERPINE1, SERPING1, SESN2, SESTD1, SF3A1, SFRP1, SH2B2, SH2D2A, SH3BP2, SH3GL2, SH3PXD2B, SHB, SHC1, SHISA4, SHISA5, SIDT1, SIGLEC1, SIRPA, SLAMF7, SLAMF8, SLAMF9, SLC11A1, SLC12A4, SLC15A3, SLC15A4, SLC16A7, SLC19A2, SLC19A3, SLC1A2, SLC25A22, SLC25A25, SLC26A4, SLC29A3, SLC2A1, SLC36A1, SLC37A2, SLC38A12, SLC38A4, SLC39A1, SLC39A11, SLC39A14, SLC39A2, SLC39A8, SLC7A1, SLC7A5, SLC7A8, SLC9A6, SLCO4A1, SLCO4C1, SMARCA4, SMPDL3B, SMTNL2, SNAI1, SNX13, SNX25, SOCS3, SOX11, SP100, SP110, SPAAR, SPAG5, SPC24, SPN, SPSB1, SQSTM1, SRA1, SRM, SRSF9, SSC4D, SSC5D, SSU72, ST3GAL6, ST6GALNAC3, STAT1, STAT3, STEAP1, STIL, STING1, STXBP2, SUGP1, SUPV3L1, SUSD3, SUV39H1, SVIP, SWT1, SYN3, SYNE3, SYNPO2L, SYT12, SYTL2, SYTL3, TACC3, TACSTD2, TAF5L, TAFA1, TAP1, TAP2, TAPBP, TATDN2, TBC1D1, TBC1D2, TBC1D30, TBC1D32, TBCD, TBX21, TBXAS1, TCF19, TCOF1, TCP11L2, TEDC1, TENT4A, TENT5B, TEP1, TET1, TFE3, TFPI, TFRC, TGFBI, TGIF1, TGIF2, THBS1, THEMIS2, THOC5, THOC6, THRB, TIFAB, TIMP1, TINAG, TJAP1, TK1, TLR1, TLR2, TLR9, TMCO4, TMEFF2, TMEM100, TMEM106A, TMEM106B, TMEM14A, TMEM192, TMEM200A, TMEM237, TMEM248, TMEM37, TMEM42, TMEM82, TNC, TNF, TNFRSF11A, TNFRSF14, TNFRSF19, TNFRSF1B, TNFRSF4, TNFRSF9, TNFSF8, TNFSF9, TNIP1, TNIP3, TOR3A, TOX3, TPX2, TRAFD1, TRAIP, TREM2, TREML2, TREX1, TRIB1, TRIL, TRIM14, TRIM69, TRIM72, TRPC6, TRPM2, TSPAN12, TSPAN13, TSPAN2, TSPAN4, TSPAN7, TTC39C, TTLL7, TUBA1C, TUBB3, TUBB6, TUBGCP2, TVP23A, TXNRD1, UBA7, UBC, UBE2J2, UBR4, UHRF1, UMPS, URB1, USP18, USP39, USP43, UTP4, VAC14, VAV1, VCAN, VGLL3, VILL, VLDLR, VMP1, VSNL1, WAS, WDR4, WDR5, WEE1, WFDC1, WWP1, XAF1, XCL1, XCR1, XIRP1, YES1, YRDC, ZAP70, ZBP1, ZBTB17, ZC3H12A, ZC3H12D, ZFP2, ZMAT1, ZMYND15, ZMYND19, ZNFX1, ZSWIM4

Column: ppat.1010867.s011.xlsx-S1_File_sheet_F-HUGO_ID
Genes (967): AARS1, ABCA4, ABCA5, ABCC8, ABHD12, ABI3BP, ABR, ABTB2, ACKR1, ACO2, ACOD1, ACOXL, ACP5, ACTG1, ACTN1, ACTN2, ACTR3, ADAM22, ADAM8, ADAMTS14, ADAMTS4, ADAMTS5, ADAR, ADGRD1, ADGRE1, ADK, ADORA1, ADRA1A, ADSS1, AEN, AGMO, AHR, AIF1, AIMP2, ALCAM, ALDH18A1, ALDH1B1, ALPL, ANGPT1, ANKRD29, AOAH, APOBEC1, APOD, APOL6, AR, ARAP2, AREG, ARHGAP20, ARHGAP42, ARHGAP9, ARHGEF26, ARHGEF38, ARHGEF39, ARHGEF9, ARID5A, ARL11, ARMC7, ARRB2, ARRDC3, ARSK, ASAP3, ASF1B, ASS1, ATAD3A, ATF3, ATIC, ATP10A, ATP8B2, ATRIP, AURKA, AURKB, AXL, B2M, B3GNT3, B4GALT1, B4GALT5, BAK1, BAMBI, BASP1, BATF2, BCL3, BDKRB1, BDKRB2, BDNF, BHLHE40, BID, BIRC5, BMP3, BNIP3L, BRINP1, BRPF1, BST2, C1QA, C1QB, C1QBP, C1QC, C2, C3, C3AR1, C6, CACNA1H, CACNA1S, CADM1, CADM2, CALCRL, CALHM6, CAPG, CARS1, CAV2, CCDC152, CCDC86, CCDC90B, CCHCR1, CCL2, CCL20, CCL7, CCNB2, CCND1, CCNE1, CCNF, CCNO, CCR5, CD177, CD180, CD207, CD248, CD274, CD276, CD36, CD5, CD6, CD72, CD9, CDADC1, CDC20, CDC45, CDC6, CDCA3, CDCA4, CDCA5, CDCA8, CDH3, CDHR4, CDK9, CDKL5, CDKN1A, CDT1, CENPI, CENPN, CEP55, CFTR, CH25H, CHAF1A, CHAF1B, CHMP4B, CHRDL1, CHRNB2, CHSY3, CHTF18, CIT, CKAP4, CLCN7, CLDN1, CLDN2, CLEC12A, CLEC1A, CLOCK, CMPK2, CMTR1, CNDP2, CNKSR1, CNR1, CNTROB, COL18A1, COL4A3, COL4A4, COL4A5, COQ5, CORO1C, CORO2A, CPED1, CPNE2, CPT1B, CPXM1, CREBRF, CROCC2, CSF1, CSF1R, CSRNP1, CST7, CST8, CTPS1, CTSB, CTSH, CTSK, CTSS, CTSW, CTSZ, CTTNBP2, CXCL10, CXCL11, CXCL16, CXCL9, CXCR3, CYP2E1, CYP7B1, CYTH1, CYTH4, DAP, DAXX, DBN1, DBNL, DCBLD1, DDC, DDX28, DDX31, DDX60, DEDD, DEF6, DES, DEUP1, DHX58, DIPK2A, DISP1, DLGAP5, DMBT1, DNM3, DNMT1, DOT1L, DPP4, DSEL, DTNBP1, DUSP2, DUSP8, E2F7, EBI3, EDEM2, EDIL3, EDNRB, EEF1A2, EEF1AKMT4, EFCAB3, EFEMP2, EFHD2, EFR3B, EFTUD2, EIF3B, EIF3D, EIF3F, EIF5A2, ELF5, EMB, ENC1, ENO2, ENPP5, EOMES, EPB41L3, EPHA2, EPHA7, EPHB2, EPSTI1, ESPL1, ETV1, EVL, EXO1, EXOSC7, EXPH5, F3, FABP1, FABP12, FADD, FAM124B, FAM199X, FAM221A, FANCA, FASLG, FASTKD4, FBLIM1, FCER1G, FEN1, FERMT3, FGR, FHL3, FKBP10, FKBP5, FLNC, FLOT1, FLRT3, FMO5, FOSL1, FOXM1, FSCN1, FST, FTH1, FYRD1, FZD3, GALNT13, GAS7, GATA5, GATM, GBP5, GCC2, GDF15, GFPT2, GFUS, GIMAP7, GJB3, GJB5, GLIPR2, GMEB2, GMPPB, GNS, GORASP2, GP2, GPC1, GPC3, GPN2, GPNMB, GPR146, GPR176, GPR35, GPR39, GPRIN3, GPX3, GRB14, GRIK2, GRN, GRWD1, GSDMD, GSR, GSTA3, GTSE1, GUCY1A1, GUCY1B1, GULP1, GUSB, GZMA, H1-3, H1-5, H2AC7, H2AX, H2BC14, H2BC21, H2BC9, H3C15, H4C12, HAP1, HBEGF, HCK, HCLS1, HELZ2, HEPACAM2, HERC6, HEXB, HGF, HGH1, HHIP, HHIPL1, HIF3A, HILPDA, HK2, HK3, HMOX1, HNRNPAB, HPCAL4, HPX, HRH2, HS6ST1, HSD11B2, HSH2D, HSPB7, HYCC2, ICA1L, ICOSLG, IDNK, IER5, IFI35, IFI44, IFIH1, IFIT2, IFNAR2, IFNB1, IFNG, IFNGR2, IGIP, IGSF10, IKBKE, IL10RA, IL12RB1, IL18BP, IL21R, IL27, IL2RB, IL33R, IL4I1, IL4R, IMPDH2, INCENP, INPP4B, INPP5D, IPO4, IQGAP3, IRF5, IRF7, IRF8, IRF9, ISG15, ITGA1, ITPRID1, KATNB1, KCNJ13, KCNJ2, KCNK13, KCNN4, KCNQ5, KDM2B, KIF18B, KIF20A, KIF22, KIF2C, KLHDC8A, KLHL13, KLRG1, KNTC1, KRI1, KRT18, KRT8, LAMA3, LAT2, LCN2, LEPR, LGALS1, LGALS3BP, LGMN, LIF, LIG1, LITAF, LMNB2, LOXL1, LOXL4, LPAR4, LPCAT2, LPCAT4, LPXN, LRAT, LRCH2, LRRC25, LRRC4C, LRRC59, LRRCC1, LRRN3, LSM2, LST1, LTF, LURAP1L, LY6E, MAFB, MAFF, MAGI3, MAL2, MAMDC2, MAOA, MAP1A, MAP2K3, MAP3K14, MAPKAPK2, MAPKAPK3, MARS1, MASP1, MAST2, MBIP, MBLAC2, MCM10, MCM2, MCM3, MCM5, MCM6, MCM7, MCOLN2, MECOM, MEFV, MEGF9, MELK, METRNL, MGP, MILR1, MIMS1, MISP, MLKL, MME, MMP14, MMRN1, MOB3A, MOSPD2, MOV10, MRPL45, MRPS18A, MRPS18B, MRPS7, MRTO4, MS4A7, MSR1, MSRB2, MST1R, MTHFD1L, MTHFD2, MTHFR, MUC5AC, MYBBP1A, MYC, MYCT1, MYD88, MYO18B, MYO1B, MYO9A, MYRIP, NAT10, NBEAL1, NCAPD2, NCAPG2, NCAPH, NCF1, NCF4, NCR1, NCS1, NECAP2, NECTIN3, NEGR1, NEK2, NEURL3, NEXMIF, NFKB2, NFKBID, NFKBIE, NHERF1, NIPAL2, NKG7, NLGN2, NLRC5, NMRAL1, NNMT, NOC2L, NOC4L, NOL12, NOL9, NOP2, NOP9, NPLOC4, NPR3, NR1D1, NR6A1, NRN1, NRXN1, NTPCR, NUAK2, NUBP1, OAF, OAS2, OAS3, OASL, OBSCN, OCIAD2, OCSTAMP, ODC1, OGFR, OMA1, OSR1, P2RY6, P3H2, PALS1, PANX1, PARP10, PARP12, PARVG, PASK, PBK, PCDHGA1, PCK1, PCLAF, PDCD1, PDCD2L, PDE3A, PDE5A, PDGFD, PDLIM7, PDP1, PDS5B, PER2, PGF, PGLYRP2, PHB2, PHC2, PHEX, PHF19, PHF24, PHLDA1, PHLDA3, PIDD1, PIK3C2G, PIWIL2, PKHD1, PLA1A, PLA2G7, PLAC8, PLAU, PLAUR, PLCG2, PLD4, PLEKHA4, PLEKHO2, PLIN4, PLK1, PLK2, PLK3, PLOD2, PLXDC2, PMEPA1, PML, PNPLA7, POC1A, POLE, PON1, POSTN, PPA1, PPFIA4, PPIF, PPIG, PPM1G, PPP1R14C, PPP1R18, PPP3CA, PPRC1, PRF1, PRMT5, PRMT7, PRPF31, PRRG1, PSAT1, PSMB8, PSMB9, PSMC5, PSMD13, PSMD3, PSMD4, PSME1, PSRC1, PSTPIP1, PTAFR, PTGES, PTGFR, PTK2B, PTPN1, PTPN6, PTPN7, PTPRD, PTPRR, PTRH1, PUS1, PWP2, PYGO1, RAB20, RAB27B, RAB29, RAB37, RAB3IL1, RACGAP1, RAD51, RAD54L, RAP2B, RASAL3, RASGRF2, RB1CC1, RBM19, RBM22, RBM38, RBMS3, RCAN1, RCC1, RELB, REPS2, RERG, RFC5, RFX5, RGS16, RGS17, RGS9, RHBDF2, RHOV, RIDA, RIN1, RIPK3, RMDN1, RMDN2, RNASE4, RNF114, RNF126, RNF13, RNF144A, RNF19B, RNF213, RNF217, RNF31, RNPS1, ROR2, RPS6KB2, RRM2, RRP12, RRP7A, RRS1, RSAD2, RTKN2, RTN4RL2, RTP4, RUNX3, RWDD2B, SACK1F, SAMD12, SBNO2, SCAMP2, SCARA3, SCIMP, SCIN, SCN2A, SCN3A, SCN4A, SCN7A, SDC2, SELE, SELPLG, SEMA3A, SEMA3C, SEMA3E, SEMA4B, SEMA4D, SEMA7A, SEPHS2, SEPTIN3, SERPINE1, SERPING1, SESN2, SESTD1, SF3A1, SFRP1, SH2B2, SH2D2A, SH3BP2, SH3GL2, SH3PXD2B, SHB, SHC1, SHISA4, SHISA5, SIDT1, SIGLEC1, SLAMF7, SLAMF8, SLAMF9, SLC11A1, SLC12A4, SLC15A3, SLC15A4, SLC16A7, SLC19A2, SLC19A3, SLC1A2, SLC25A22, SLC25A25, SLC26A4, SLC29A3, SLC2A1, SLC36A1, SLC37A2, SLC38A12, SLC38A4, SLC39A1, SLC39A11, SLC39A14, SLC39A2, SLC39A8, SLC7A1, SLC7A5, SLC7A8, SLC9A6, SLCO4A1, SLCO4C1, SMARCA4, SMPDL3B, SMTNL2, SNAI1, SNX13, SNX25, SOCS3, SOX11, SP100, SP110, SPAAR, SPAG5, SPC24, SPN, SPSB1, SQSTM1, SRA1, SRM, SRSF9, SSC4D, SSC5D, SSU72, ST3GAL6, ST6GALNAC3, STAT1, STAT3, STIL, STING1, STXBP2, SUGP1, SUPV3L1, SUSD3, SUV39H1, SVIP, SWT1, SYN3, SYNE3, SYNPO2L, SYT12, SYTL2, SYTL3, TACC3, TACSTD2, TAF5L, TAFA1, TAP1, TAP2, TAPBP, TATDN2, TBC1D1, TBC1D2, TBC1D30, TBC1D32, TBCD, TBX21, TBXAS1, TCF19, TCN1, TCOF1, TCP11L2, TEDC1, TENT4A, TENT5B, TEP1, TET1, TFE3, TFPI, TFRC, TGFBI, TGIF1, TGIF2, THBS1, THEMIS2, THOC5, THOC6, THRB, TIFAB, TIMP1, TINAG, TJAP1, TK1, TLR1, TLR2, TLR9, TMCO4, TMEFF2, TMEM100, TMEM106A, TMEM106B, TMEM14A, TMEM192, TMEM200A, TMEM237, TMEM248, TMEM37, TMEM42, TMEM82, TNC, TNF, TNFRSF11A, TNFRSF14, TNFRSF19, TNFRSF1B, TNFRSF4, TNFRSF9, TNFSF8, TNFSF9, TNIP1, TNIP3, TOR3A, TOX3, TPX2, TRAFD1, TRAIP, TREM2, TREML2, TREX1, TRIB1, TRIL, TRIM14, TRIM69, TRIM72, TRPC6, TRPM2, TSPAN12, TSPAN13, TSPAN2, TSPAN4, TSPAN7, TTC39C, TTLL7, TUBA1C, TUBB, TUBB3, TUBB6, TUBGCP2, TVP23A, TXNRD1, UBA7, UBC, UBE2J2, UBR4, UHRF1, UMPS, URB1, USP39, USP43, UTP4, VAC14, VARS1, VAV1, VCAN, VGLL3, VILL, VLDLR, VMP1, VSNL1, WARS1, WAS, WDR4, WDR5, WEE1, WFDC1, WWP1, XAF1, XCR1, XIRP1, YAE1, YES1, YRDC, ZAP70, ZBP1, ZBTB17, ZC3H12A, ZC3H12D, ZFP2, ZMAT1, ZMYND15, ZMYND19, ZNF148, ZNFX1, ZSWIM4

Column: ppat.1010867.s011.xlsx-S1_File_sheet_H-HUGO_ID
Genes (386): AAR2, ABCA7, ABCC9, ABITRAM, ABLIM3, ACOD1, ACSM1, ACTL6A, ADAM8, ADAMTS4, ADAMTS9, ADAR, ADM, AEN, AGO1, AGRN, AKAP5, AKTIP, ANKFY1, ANPEP, AP1G2, APBB1IP, APOD, ARHGAP8, ARID3A, ARID5A, ASB13, ASCC3, ATF3, ATG101, ATP10A, AXL, B2M, B4GALT5, BATF2, BMPER, BPIFA1, BPIFB1, BST1, BST2, C3AR1, C4B, C6, CASP8, CCDC25, CCDC9, CCL2, CCL7, CCNG1, CD274, CD40, CD74, CDH1, CDHR4, CDK19, CDKN2C, CELSR1, CFAP91, CFB, CHMP4B, CLCA1, CLEC2D, CLIC1, CMPK2, CMTR1, CNKSR1, CNOT12, COL4A1, CORO2A, COX7A2L, CP, CPED1, CRYBG1, CSF1, CSRNP1, CTNS, CTSA, CTSB, CTSC, CTSZ, CX3CL1, CXCL10, CXCL14, CXCL16, CXCL9, CYBB, DAXX, DBNL, DCP2, DDX24, DDX49, DDX60, DENND4B, DEPTOR, DHX58, DNAJA1, DTX3L, DUSP4, EIF2AK2, ELK3, ELOVL1, EMILIN1, ENC1, EPHA2, EPSTI1, ETNK1, EZR, FAF2, FAM13A, FES, FHAD1, FNDC3A, FOXF2, G3BP2, GADD45B, GBP2, GBP4, GBP5, GBP6, GID4, GNB4, GRN, GTF2F1, GZMB, HAP1, HCK, HDC, HELZ2, HERC6, HK2, HK3, HLF, HP, HSP90B1, HSPA5, ICAM1, IFI44, IFIH1, IFIT2, IFIT3, IFITM3, IFNLR1, IFRD1, IFT20, IL17RA, IL18BP, IL1RN, IL2RA, IL2RG, IRF1, IRF7, IRF9, ISG15, ISG20, ITGAV, ITGB2, ITGB3, ITGB6, ITM2C, KDM2B, KHNYN, KRT18, L3MBTL3, LBH, LCN2, LDHA, LDLR, LGALS3BP, LGMN, LIMCH1, LPCAT4, LRRC25, LTF, LTO1, LY6E, LYN, LYVE1, MAP3K20, MBD1, MEF2C, MFGE8, MGP, MGST1, MISP, MITD1, MLKL, MMP14, MN1, MOV10, MPEG1, MUC4, MUC5B, MX1, MX2, MXD1, MYD88, NABP1, NCSTN, NLGN2, NLRC5, NLRX1, NMI, NOD1, NOD2, NOTCH2, NPR1, NR3C2, NXN, OAS2, OAS3, OCIAD1, OGFR, OPHN1, OTUD5, PAK1, PARP10, PARP11, PARP12, PARP14, PARP3, PARP9, PARVG, PBX1, PDIA4, PFKFB4, PGP, PHC2, PIEZO1, PIK3AP1, PIM1, PLAAT3, PLAC8, PLAT, PLAUR, PLBD1, PLEKHA4, PLEKHH2, PLK2, PLVAP, PML, PNP, PNPLA7, PNPLA8, POR, PPP1R10, PPP1R15B, PRNP, PRR11, PRXL2C, PSAP, PSMB10, PSMB8, PSMB9, PSME1, PTAFR, PTCH1, PXK, RAB31, RAP2A, RELB, RFFL, RGL2, RHBDD2, RHBDF2, RHOC, RIGI, RNF122, RNF19B, RNF213, RNF31, RNPEP, RORA, RPL13, RPL30, RPL6, RPRD1A, RSAD2, RTP4, S1PR3, SAMD9L, SAMHD1, SAT1, SBNO2, SCNN1A, SDC3, SELENOS, SELENOW, SEMA4D, SEMA4F, SENP6, SERPINE1, SETD7, SETDB2, SFTPA1, SFTPB, SFTPC, SFTPD, SHFL, SHISA5, SIGLEC1, SLAIN2, SLC12A2, SLC12A7, SLC15A3, SLC23A2, SLC25A22, SLC25A25, SLC39A7, SLC3A2, SLCO3A1, SLFN5, SMOX, SND1, SNRNP70, SOCS3, SOCS5, SP100, SP110, SPACA6, SPHK1, SPTSSA, ST14, ST3GAL1, ST8SIA2, STARD3, STAT1, STING1, STOM, STT3B, SUGP2, SUN2, TACSTD2, TAF10, TANK, TAP1, TAP2, TAPBP, TBXAS1, TCIRG1, TCP11L1, TET1, TFRC, TGFB3, TGM1, THBS1, THEMIS2, TIMP1, TINAGL1, TLR3, TLR9, TMEM106A, TMEM176B, TMEM184B, TMEM252, TNFAIP2, TNFRSF1B, TOR1AIP1, TOR1AIP2, TOR3A, TRA2A, TRAFD1, TREX1, TRIM14, TRIM21, TRIM25, TSPAN31, TSPO, UBA7, UBE2L6, UBR4, UHMK1, UNC93B1, USP18, UTP11, VCAM1, VCAN, VSTM4, VWF, WFDC2, XAF1, XDH, YPEL3, ZBP1, ZC3H12A, ZNFX1, ZSCAN29
